Paper: PMC9954064
Gene lists read by software from the paper's tables and supplementary files (Rummagene). Names were converted to human gene symbols, whatever the organism studied; row order is not kept.

Column: cells-12-00617.nxml--Gene_Name
Caption: [2] (Figure 1). A comprehensive list of MAPKs, MAP2Ks and MAPKs is presented in **Table 1**  Summary of MAP kinases (up to MAP3Ks) with gene names, protein names and alternative names, the pathways they are known to interact with and their relative level at the signaling cascadep42-MAPKp44-MAPKp63-MAPKp97-MAPKSAPK1p54aSAPKp54bSAPKSAPK2, SAPK2BERK6, SAPK-3SAPK4SAPK2A, Mxi2MKK1, MAPKK1MKK2, MAPKK2MKK3, MAPKK3MKK4, MAPKK4MAPKK5MKK6, MAPKK6MKK7, MAPKK7Raf-1BRAF-1, RAFB1MEKK2BMAPKKK3MAPKKK4MEKK5, MAPKKK5MEKK6, MAPKKK6MEKK7, TGF1aTpl-2, c-COTMEKK9MEKK10MEKK11MEKK12MEKK13MAP3K16, TAO1MAP3K17, TAO2MAP3K18mlklak, pkdJ862P8.3
Genes (43): MAP2K4, MAPK12, MAP3K13, MAPK1, MAP3K7, MAP3K2, MAPK9, MAPK4, MAP3K8, MAP3K15, MAPK13, BRAF, MAP2K7, MAPK8, MAP2K2, TAOK1, MAP3K1, MAP3K4, MAPK6, MAPK14, MAPK11, MAPK3, MAPK10, MAP2K3, MAP3K10, MAPK7, TAOK3, MAP2K5, MAPK15, MAP3K3, MAP3K20, MAP3K6, RAF1, MAP3K19, MAP3K14, MAP2K6, MAP2K1, MAP3K21, MAP3K9, MAP3K11, MAP3K12, TAOK2, MAP3K5

Column: cells-12-00617.nxml--Protein_Name
Genes (29): MAP3K2, MAP3K20, RAF1, MAPK9, MAPK7, MAP3K10, MAP3K9, MAPK10, MAP3K3, MAP3K4, MAP3K5, MAP3K11, MAPK1, MAP2K3, TAOK1, MAP2K1, MAP2K4, MAPK8, MAP3K21, MAP3K6, MAP3K8, MAPK3, MAP2K6, MAP2K2, MAP3K12, MAP3K15, MAP3K13, MAP2K5, MAP3K1

Column: cells-12-00617.nxml--Alternative_Protein_Names
Genes (20): MAP3K2, MAP3K11, MAP3K12, MAP3K3, MAPK9, RAF1, MAPK4, MAPK3, MAP3K9, MAPK8, MAP2K5, MAP3K13, MAPK6, MAPK10, MAP3K21, MAP3K10, MAPK13, MAP3K4, TAOK3, MAPK1
